Paper: PMC13678104
Gene lists read by software from the paper's tables and supplementary files (Rummagene). Names were converted to human gene symbols, whatever the organism studied; row order is not kept.

Column: v1.xml--Target_gene
Genes (6): AR, GAPDH, GPX4, SLC7A11, ZDHHC20, ZNF419
